Paper: PMC7271182
Gene lists read by software from the paper's tables and supplementary files (Rummagene). Names were converted to human gene symbols, whatever the organism studied; row order is not kept.

Column: main.nxml--Cytokine
Caption: on a number of cells from various tissues, including those in the GI tract (**Table 92-1**)  Cytokines and Growth Factors with Important Effects in the Gastrointestinal TractEGFEpoIL-1IL-2IL-3IL-4IL-10IL-11IL-15NO
Genes (8): IL10, IL11, IL15, IL2, EGF, IL4, IL1B, IL3
